Paper: PMC11352382
Source: Rummagene, which extracts columns of genes from supplementary tables. Genes are given as human symbols even where the study used another organism, and not in the table's order.

Column: cimb-46-00536.nxml-Table_3-Gene
Genes (7): AEN, ANKS1B, CSF1, EEF2K, FRAS1, PDGFC, TREH
